Source: Rummagene, which extracts columns of genes from supplementary tables. Genes are given as human symbols even where the study used another organism, and not in the table's order.

Genes (23): AQP1, CACNA2D2, AHR, ACE, SLC9A1, AOC1, CACNA1D, CACNA1H, JUN, CA4, GPR35, KCNJ2, ADRB2, SLC12A2, SCNN1D, P4HA1, ATP1A1, CA12, KCNJ11, SLC16A1, PDE1B, SLC12A1, NR3C1
Column: 10654_2024_Article_1103.nxml-Table_1-Gene; 10654_2024_1103_MOESM1_ESM.docx-2-Gene

Genes (10): KCNJ11, NR3C1, ATP1A1, ACE, CA12, SCNN1D, PDE1B, SLC12A2, CACNA1D, GPR35
Column: 10654_2024_Article_1103.nxml-Table_2-BC_type

Genes (21): PRRC1, C5orf63, NFE2, ATP5MC2, ITGA5, SLC12A2, GPR84, COPZ1, GTSF1, NCKAP1L, TESPA1, PDE1B, FBN2, ZNF385A, CBX5, HOXC5, CALCOCO1, HOXC4, SMUG1, ATF7, HNRNPA1
Column: 10654_2024_1103_MOESM1_ESM.docx-3-Nearby_gene

Genes (6): NCKAP1L, PDE1B, SMUG1, FBN2, GPR84, SLC12A2
Column: 10654_2024_1103_MOESM1_ESM.docx-4-Nearby_gene

Genes (15): KCNJ2, P4HA1, SLC12A1, PDE1B, CACNA2D2, SLC12A2, ADRB2, CACNA1D, SLC16A1, AOC1, CACNA1H, NR3C1, JUN, SCNN1D, KCNJ11
Column: 10654_2024_1103_MOESM1_ESM.docx-5-Gene

Paper: PMC11219410
